Paper: PMC13649554
Source: Rummagene, which extracts columns of genes from supplementary tables. Genes are given as human symbols even where the study used another organism, and not in the table's order.

Column: 41556_2026_1916_MOESM6_ESM.xlsx-Data_4_SP110_IP-MS-Unnamed_0
Genes (1476): LZTS2, NDC1, HELZ2, TGM1, ANXA5, TMSB4X, TSLIG3A, HDAC2, HLA-B, SPEN, PPP1CA, H2AC21, CRNKL1, QKI, LAMTOR1, MEN1, NAT10, KRR1, SSR1, LYZ, FAM120A, SMC6, RPL27A, TMEM201, DDX27, RALA, RTRAF, NOL9, API5, ACTR3, POLR2K, RBM28, HSPA1A, YES1, PRKDC, GATAD2A, NKRF, SART1, CSTB, SERPINA1, RHOA, APEX1, TPM4, SMARCD1, EBNA1BP2, CLTA, CSE1L, SEMA7A, DHX9, EIF4H, DBN1, LDHB, MX2, CDSN, GTF3C4, ZNF148, STIP1, KRT17, PRPF31, BOP1, ATP1B3, H2AZ1, EIF2S2, FAM111B, PLS3, AHCY, TLN1, DKC1, CDCA7L, GTF2A2, CTSC, FTSJ3, DOCK7, ENO1, S100A11, NAP1L1, MCM7, MYO1B, GLRX3, TUFM, ACOT12, ZC3H14, CDH2, CCDC86, NCBP1, CD44, STOM, SF3B5, CMTM6, IFIT2, FLNC, GTF3C3, EDC4, PSMA6, SF3B2, RPL29, SRRM1, PPM1G, MYH10, DDX23, RPRD2, SYNE3, CPSF4, NUTF2, GTF2I, RACK1, PGAM5, SUPT16H, GNL2, CMSS1, PARK7, RPL13, TMED10, TBCB, TAX1BP3, PAWR, GNB2, SNRPD1, EEF1D, MIS12, NUP155, EMG1, RPL7L1, PRPF6, DLD, ITIH4, NACA, SMARCC1, SLC1A5, MDH2, SARNP, CANX, PFKP, NOL7, NAMPT, RPS26, CSTA, RAB1B, LARS1, SMARCA1, HBA2, LRRC59, PPIL1, HADHA, LBR, SERPINA3, POLR2C, CTCF, TUBA4A, RPL36, DDX3X, HSP90AA1, ATP6V1A, SF3B6, RPL36A, GNAS, HSPD1, CCDC71L, LSM4, CEP170, B2M, HNRNPH1, U2AF1, HBB, CACYBP, PSMA1, GNA11, CYP2R1, LSM6, ITPR3, FLNA, ECM1, HELLS, PELP1, SLC3A2, FUBP3, TMED9, NONO, FLII, SNAP23, GNB4, TMOD3, YARS1, PAK1IP1, RBM5, THY1, ARPC5, USP7, HNRNPF, HSPB1, RPL8, GOT2, CSN3, RGS20, ZBTB4, MACROH2A2, TOP2B, PSMA4, KRT77, SNRPB, UBTF, AFAP1, LRPPRC, RPS13, TPI1, ZYX, CCT4, DDX54, RPL38, SMARCB1, RPL21, CTSA, CACNA2D1, TUBA1B, CNN3, HNRNPUL2, MYO1C, LIMA1, TRA2B, SF3A3, KPRP, VDAC2, CCT8, H1-4, RPLP2, VAPB, PSMC5, USP39, RRBP1, CYB5R3, GNAI3, SP3, ID1, RBM12B, ZNF638, DYNC1H1, MAP4, COPS7A, FBL, DSC2, CAMK2D, PDLIM5, RPL35, DSG1, ITPRID2, FASN, HRNR, POLR2F, SCAF1, RBM15, SAP18, HLA-A, RBBP5, HP, PDIA4, GPI, GSS, KRT6B, ACTB, RPN1, PQBP1, GLUD1, SERPINB6, SEC13, CCDC137, ZC3H11A, H4C16, PSMB5, OLA1, RPL10, POLR2J, MPHOSPH10, GPT, KRT2, KRT18, PPP2R1A, POLE3, RPS25, MEAF6, DYNLL1, JCHAIN, CENPV, GSTP1, NUP205, FH, THOC2, YWHAQ, NRM, FAU, MCM4, RPS3A, DSC3, HDGF, PSMD2, POLDIP3, CCAR2, VDAC3, ACTN1, POLR1G, TOP1, ANXA1, RRP12, CLU, NUP153, LSM7, HNRNPA3, MUC5B, SRSF5, POLR2H, RRP1, DNAJA1, SBSN, LARP4B, PSMB6, RUVBL1, NMI, NUP98, HK1, NUP37, KRT76, COL21A1, RPL17, POF1B, CDV3, CCT3, EXOSC3, DDX39B, VIM, TUBB4B, KRT73, HMGB2, BASP1, SNRPD2, DEK, TUBB3, CAPZA2, RPS29, CIZ1, ARID2, HEATR1, BAG2, IK, EIF6, NEGR1, PLP2, INTS3, PRAF2, SIPA1L1, CALU, IFIT3, SUZ12, DMKN, RPL19, LDHA, CHCHD3, AP2M1, NHP2, KNOP1, PNN, CS, CAPRIN1, ALDOC, SYNPO, FOSL2, RPRD1B, PRXL2A, UAP1, PIP, LAMTOR5, FLG, EPRS1, EIF4G1, EXOSC10, KPNA4, VCL, PABPC4, RSF1, DUT, EFHD2, SYNCRIP, SMC3, DBNL, CTBP2, KIF2A, PDS5B, RAD23B, PYGB, CREB1, CDCA5, OAT, CDCA2, BMI1, DDX50, HLA-C, EED, GTF3C5, ITGA3, SPIN1, PSMC4, TP53BP1, RPL5, RBM4, GM2A, THOC1, NHERF2, HNRNPD, THRAP3, PLEC, SUGP2, SRSF4, PRH2, RBCK1, KRT80, ANXA2, SF3A2, CTSV, PPHLN1, BAZ1B, PPA1, TPM2, ZNHIT1, SPECC1L, RAP1B, MAP7D3, NQO1, KIF20B, S100A9, CAPN2, CTNNA1, MYADM, ETF1, RPL15, FSCN1, SF3A1, TFAM, SVIL, MAK16, FLOT2, RDX, SF3B4, PLRG1, P4HB, NSD2, FLG2, RANBP1, EHD4, RAE1, NSMCE3, PTMA, NUP88, IMPA2, EIF4A1, MYL6, PGAM1, PPP1R8, WDR12, SERBP1, LRRFIP2, RPL12, HADHB, SND1, COTL1, RRP9, NOL10, FKBP1A, PHC2, HNRNPAB, SEPTIN11, RPS5, MPRIP, PSMA7, HNRNPC, RBM39, RPL32, SNW1, HDGFL2, CTBP1, DNMT1, ACTN4, ARPC5L, H3C12, TRA2A, UTP25, ATAD2, RAD18, KRT23, FLNB, CAT, POM121C, KRI1, IGF2BP2, RBBP4, NOC3L, SRRM2, SCAF4, DIDO1, POLR1E, EIF5A, RSL24D1, NUMA1, HNRNPK, LCN1, PSMA3, CTTN, HNRNPL, LSM8, GATAD2B, PPP1R18, RPL31, KPNB1, FXR2, COX4I1, RBM34, STRAP, GLIPR2, DHX15, H2BC12, RIOX1, SUN1, OASL, HNRNPA1L3, RFC2, S100A16, EXOSC2, CCT2, TCOF1, PRC1, MAGOHB, SIPA1L3, DDX41, UACA, MYLK, PPP1CB, KHDRBS1, ACLY, PHF5A, FAM111A, TMEM33, CTSD, KIR2DS3, GRWD1, PLIN3, HSPA9, BCL7A, RCN1, GAPDH, CALR, LUZP1, HES1, CHAF1A, PPP1CC, RPL27, MARS1, CST6, RPS27L, PRP4K, SPECC1, CALML5, CLIC4, AIMP1, NOP53, DNAJC8, CHRAC1, SCGB1D1, ZNF326, NUP214, RBM14, TUBB6, PLOD2, NUCLEOLIN, CD58, TRIM25, SURF4, PRDX6, TOGARAM2, SUMO1, NME1, SMC2, SENP3, CAPN5, RSL1D1, S100A7, CMAS, RO60, RFC3, ADGB, PRPF38A, RAB1A, CKAP2, U2SURP, UBE2L6, ELAVL1, DCD, TXN, IVL, KMT2B, EXOSC7, CHAMP1, RUVBL2, NCBP3, RPL10A, SET, SRSF9, TASOR, TOP2A, C6orf58, CORO2B, POLR2G, EIF3B, TARDBP, TMSB10, ADAR, SNRPD3, CD47, MAT2A, MTA2, ITGB1, PPP1R12A, NUP188, EHD1, PSMA2, RPS15, FGD6, RPL22, HNRNPU, ZFR, MARCKS, ATP6V0A1, KPNA3, ISY1, IWS1, RPS6, SRSF6, PDCD6IP, MIF, AURKB, RP2, SFPQ, GARS1, IARS1, FUBP1, SNRPC, UBL5, SMARCA2, CELF1, BAZ2A, CMTR1, HSPA5, NUP43, HNRNPM, ESF1, ACTA1, WDR43, GTPBP4, RPL6, PRDX2, RBM10, JUP, DHFR2, LARP1, SPATS2L, FOSL1, GPATCH4, CORO1B, RNF2, MATR3, CENPT, MYDGF, SRP14, HNRNPA0, DDX47, ARPC1A, ARL6IP6, MTREX, RPLP0, GNAI1, INTS6L, YWHAZ, CALD1, CALML3, PPIB, NPM1, SNRNP40, TJP1, LGALS8, SAFB, ALYREF, RPL30, RFC4, SYT4, TAF15, BSG, RPL18A, KRT33A, KIFC1, RPS14, GNAI2, EIF4A3, ATP1A1, REXO4, MSN, ZG16, IGLL5, GSDMA, COPB2, TXNRD1, ANP32B, PCBP1, TIMELESS, MFAP1, FN1, EHMT2, AAAS, TBL3, ALDH9A1, SCAF11, RPF2, DYNC1I2, ALB, RPS2, CTDSPL2, SCGB2A1, ASNS, PHLDB2, MUC5AC, YWHAB, HNRNPH3, PRMT1, DSTN, APOC1, FLOT1, SNRPE, MYEF2, EIF2S1, RPL22L1, UBA1, RPSA, ZNF384, CAV1, MAP7D1, HMGA1, BCLAF1, RPL13A, NXF1, SEPTIN9, DPY30, H2AC6, CDYL, PEBP1, PGD, BAG3, ATP5F1A, RAC1, LGALS3, BYSL, GPNMB, SEC23IP, NPM3, RAN, SRSF1, ACTG1, AHNAK2, NOL6, RPL23A, NEDD8, PGK1, YWHAH, CYBRD1, CDC37, ATP6V0D1, NCOA5, AKAP8, CASP14, ABCB4, CST1, RPS28, RNPS1, PRDX4, CSTF2, PARN, DDX21, TPM3, FYN, PPIH, UCHL1, EIF1B, SRFBP1, SYMPK, HSPE1, HMGB1, ATL3, MBNL1, CSN1S1, H2AC20, PSAT1, DSG2, NUP85, ARF3, LACRT, PTBP1, RBBP7, GGCT, MTA1, SPTAN1, RRM2, EEF1B2, SMARCA5, INTS8, MDH1, ISG15, RANBP2, MECP2, FEN1, CSRP1, KRT86, LAP3, VAPA, RPS15A, PPIE, KRT36, NUP58, TWF2, LASP1, TALDO1, GPRC5A, CEBPZ, ILF3, MAPRE1, RRS1, SMARCD2, RBM3, H1-2, RAD21, KARS1, XRN2, NUP93, ARPC1B, CHERP, ATP6V1B2, RPS7, KRT14, PCBP2, TPR, CNP, KRT13, SP110, GMPR, HDLBP, IMPDH2, GLYR1, SSB, P3H1, HAL, CHMP4B, RAB5C, SYPL1, RPS4X, KPNA1, TRIM28, TIAL1, CLIC1, WIZ, XDH, RAD50, CSTF3, RPL37A, TAGLN2, BEX5, POLR1A, SF3B3, MYO18A, SON, PWP1, KHDRBS3, SERPINB12, ARPC4, NCEH1, CAAP1, BST2, RBMS2, SEH1L, SCRIB, HNRNPA1, ZDHHC5, ERLIN1, RPL24, NOC2L, RPL34, SRP9, MCM5, CLTC, HP1BP3, ZMYND11, MME, BAG5, SENP7, PFN1, NUP160, DDX5, HSP90AB1, SERPINA12, POLR2A, RRAS2, PBRM1, SLC16A3, UTP18, NOP58, MVP, RANGAP1, MAFG, NF2, CFL2, WDR36, NSA2, KRT3, G3BP1, NOC4L, STAG2, VDAC1, RPS8, PKM, HSPA4, MYBBP1A, AIMP2, ATP5F1B, RBM8A, RTCB, TRIP12, EEF2, KIF22, PIGR, CCDC9B, BRIX1, METAP2, STAG1, ILF2, PDCD11, CST2, IQGAP1, TGM3, EPHA2, ACTR2, PAICS, HNRNPH2, PHIP, RPN2, CDC5L, BPIFA1, KRT4, BACC1, UBE2I, RPS18, HBD, RCC1, LCP1, THOC7, EHMT1, H2BC11, RPS19, HMG20A, ACIN1, EEF1G, WARS1, RPL3, RBM22, FHL2, GNL3, RPS23, DST, EMD, STAU1, EIF3H, PABPC1, NFYC, A2ML1, DDX17, NGDN, IFIT1, ZNF280C, EIF4B, MEF2C, CCT5, CAPZB, SUN2, DPYSL3, SLC25A6, CPSF1, TMEM43, AP2S1, UHRF1, NAP1L4, CRTAP, DDX1, PSMC3, S100A8, SH3BGRL3, SAFB2, WDR18, CENPB, RBFOX2, CPA4, CAP1, ZNF512, WBP11, ACTL6A, AMY1B, POLR2D, CSTF1, YLPM1, TSPYL1, RAB11A, RBMX, CDC42, RPA1, FIP1L1, JMJD7, SLURP2, PRSS1, IFITM3, SMARCA4, DDX51, SLX9, MYO19, STUB1, G6PD, ARG1, SAR1A, POLR2E, PHGDH, ARID1A, NT5E, KPLCE, RPL11, KRTAP10-6, INIP, SLC25A3, PPP1R9B, LGALS3BP, HMGN1, SSBP1, PWP2, NUP50, TWF1, XRCC6, DLST, C5orf24, CUL4A, HCFC1, PDLIM1, IFI35, FXR1, NEXN, NOP14, RPS20, IMMT, MKS1, RPL7A, RAB7A, KRT5, CAPNS1, DDOST, RPL28, POP1, PSMB8, CIRBP, AZGP1, DDX39A, POLR1B, CDK1, CTNNB1, SERPINB3, THOC5, EIF3D, VCP, AHNAK, PDIA6, MYO5A, MCM6, RRP15, GOT1, EXOSC4, ASAH1, YBX1, ARHGDIA, DNTTIP2, DPYSL2, SMU1, APOL2, KRT16, DIMT1, PHF14, CPSF3, LYN, KIF20A, GNG12, MCM3AP, SERPINB2, KRT10, G3BP2, ASH2L, PML, NUP62, PSME1, HNRNPA2B1, PFN2, H1-5, KRT9, CHTOP, PRPF4, SRSF10, APOA1, SAMHD1, FAM3C, BPIFB2, ALOX12B, TPT1, BPIFB1, NUDC, PRDX5, MYL9, SEC31A, PSMA5, RRP8, ZFY, KHSRP, WDR3, FCGBP, CBR1, TRIM29, UBB, ARL3, DHX30, PLPP3, LAMP1, NOP16, H1-10, CCT7, SFN, PRKCSH, AHCTF1, LGALS1, U2AF2, RARS1, RPRD1A, ATP6V1G1, RPL23, KRT24, RBM7, RPL14, CORO1C, CTSB, CKAP4, LMO7, NCBP2, PRPF8, BRD8, RACGAP1, DARS1, MKI67, PAK2, TPM1, KPNA6, CHD4, KIF11, ALCAM, S100A6, SRSF7, RPA2, LSM3, CAVIN1, EIF2AK2, QARS1, DDX6, EXOSC9, CCT6A, CD9, CKAP2L, NOP56, PNMA2, PA2G4, PCNA, CAPN1, YWHAG, RBMS1, SYF2, PRR4, RPL26, MTHFD1, MBD1, HMGN2, AATF, MBD2, EWSR1, RPL7, UBE2N, RPL35A, SOD1, DSP, SUPT6H, EFTUD2, EXOSC6, ZMYND8, RPS10, DMBT1, SHMT2, LMNA, POGZ, DBI, C1QBP, SS18, SRRT, RPS17, SSRP1, METAP1, MCM3, FABP5, TUBB, EEF1A1, TMEM214, THOC3, KRT6C, PPIF, ENAH, PPIA, POLR2L, FYTTD1, RAI14, CD59, RCOR3, RPS19BP1, GAR1, PSIP1, SP100, GANAB, NIFK, SKP1, APOC3, SNRNP200, MACROH2A1, LYAR, SRSF2, NOLC1, YWHAE, WDR33, MYH9, KRT8, FUS, ACTR1B, GNB1, KRT6A, PUM3, AQR, CSDE1, HDAC1, SF1, STMN1, KDM1A, SMARCC2, TGM2, CTNND1, RNH1, TPX2, ZBTB38, LTF, HMGA2, INTS12, SQSTM1, RPS12, LAS1L, HNRNPR, BLMH, DECR1, ABT1, UBE2V1, SNRPA1, ENY2, HSPA8, RPS27, ANXA7, PSMC2, DDX52, RIF1, NME1-NME2, CBX1, TPP1, RPS3, SEPTIN7, KDM2A, EDF1, NOP10, SLC16A1, CUL4B, APOD, SF3B1, TMEM209, THOC6, MDC1, CBX5, DAXX, ARPC2, PDCD5, SUPT4H1, LGALS7B, MYL12B, RBM17, EIF2S3, IL36G, PSMB1, ADNP, PKP1, NCCRP1, TEX10, LALBA, XRCC5, SLC2A1, NCLN, YBX3, CDC40, JUN, DMAP1, NIP7, NIPBL, SNRPB2, ZG16B, SMNDC1, KIF5B, BUD31, EZR, BCAS2, HM13, BAZ1A, VEPH1, PARP1, TCP1, PSMB2, SUMO2, EIF3A, KRT1, BUB3, IFI16, ZNF462, TAGLN, BCAP31, POLR1C, CPSF2, PRNP, PALM2AKAP2, UTP20, SMARCE1, SERPINH1, HSP90B1, KPNA2, VRK1, PRDX3, LMNB1, RNASE7, CDCA8, NUP133, KRT78, PES1, SNU13, GLO1, SUPT5H, HNRNPDL, PSME3, CA1, PSMC1, KIAA1671, CHAF1B, IPO7, NUP35, MYO6, STAT1, ADD1, NUP54, ALDOA, TKT, YTHDC1, IDE, GSTO1, LMNB2, RCL1, INCENP, MUCL1, CAPZA1, HDGFL3, VCAN, XPC, DDX56, PTGES3, BANF1, RBMXL1, WDR1, SPTBN1, SCGB1A1, CFL1, UBE2D3, RRP1B, MRTO4, NOP2, KMT2A, CD55, DNAJB1, DDX24, PABPN1, APOA2, RTN4, S100A10, NUP107, TUBB2A, UBAP2L, SMC1A, JUND, RPS24, PSMB4, RPS21, USO1, SLTM, UGDH, GGH, RPS16, CYCS, SNRPA, S100A13, ZC3HAV1, DDB1, MCM2, WDR5, HSPA2, H3-7, SNRNP70, MYOF, MDN1, CALM1, CBX3, POLR2B, PRDX1, NSMCE4A, AP2B1, RALY, RPL4, THBS1, RPS9, MRE11, ARF4, CENPF, MPHOSPH8, SNRPF, PRPF40A, RPL18, SMCHD1, HNRNPLL, GMFB, SRSF3, UTP14A, PDIA3, HSPH1, TMPO, GDI2, ERH, DSC1, PHB1, ANXA6, TARS1, DDX18, BMS1, ZMAT2, PUF60, A2M, ARPC3, PRPF19, AP2A1, H2AC17, RPS11, UBTD1, SLC25A5
